Paper: PMC13793063
Source: Rummagene, which extracts columns of genes from supplementary tables. Genes are given as human symbols even where the study used another organism, and not in the table's order.

Column: v1.xml-Table_1-Gene
Genes (14): CFD SOCS1 NICOL1 SEMA3B ANKRD9 AKAP5 TMEM160 HES4 C8orf82 KLF2 CEBPD TMEM238 NTNG2 PRR7
